Paper: PMC6904466
Gene lists read by software from the paper's tables and supplementary files (Rummagene). Names were converted to human gene symbols, whatever the organism studied; row order is not kept.

Column: 41598_2019_Article_55098.nxml--Proximal_and_interacting_protein-coding_genes
Caption: study were used to define loci that reached conventional thresholds (p ≤ 5 × **1**)  RCC-susceptibility loci (p-value ≤ 5 × 10−8) and their relation to HIF-binding sites and VHL-regulated genesCCND1EPAS1BHLHE41DPF3SCARB1MYCDDX10ZEB2FAF1DMRTA2EIF1BDIS3LECT2
Genes (13): DIS3L, CCND1, ZEB2, FAF1, BHLHE41, DMRTA2, EPAS1, ECT2, DDX10, DPF3, EIF1B, SCARB1, MYC
